Paper: PMC9664734
Source: Rummagene, which extracts columns of genes from supplementary tables. Genes are given as human symbols even where the study used another organism, and not in the table's order.

Column: 12935_2022_Article_2770.nxml--Gene
Caption: used to analyze all data. The primer sequences for qRT‒PCR are listed in Table **1**  Primer sequences for qRT‒PCRGAPDHPVT1VEGFAALKBH5CCND1CDK1MMP2MMP9Vimantin
Genes (7): VEGFA CDK1 ALKBH5 GAPDH MMP9 CCND1 MMP2
